Gene lists read by software from the paper's tables and supplementary files (Rummagene). Names were converted to human gene symbols, whatever the organism studied; row order is not kept.

Genes (10): SFRP2 CD38 VCAN COL3A1 COMP ANPEP SFRP4 COL8A1 COL1A1 THBS2
Column: fimmu-13-946209.nxml--Variables
Caption: the AUC values used to distinguish the two plasma cell subtypes were calculated as **Table 2**  The 10 gense selected by multiple machine learning algorithms (TCGA cohort)ANPEPCD38COL1A1COL3A1COL8A1COMPSFRP2SFRP4THBS2VCAN

Paper: PMC9772552
